Paper: PMC12856186
Gene lists read by software from the paper's tables and supplementary files (Rummagene). Names were converted to human gene symbols, whatever the organism studied; row order is not kept.

Column: main.nxml-Table_2-Target
Genes (15): GFAP, AIF1, PLP1, GDNF, LRRC4, SYP, NTRK2, MAPK3, BDNF, PRRT2, NFIC, ZHX2, MAPK1, CNP, GAP43
